Paper: PMC10702007
Gene lists read by software from the paper's tables and supplementary files (Rummagene). Names were converted to human gene symbols, whatever the organism studied; row order is not kept.

Column: 12951_2023_2202_MOESM1_ESM.docx-0-Gene
Caption: standard culture condition, and expressed the surface markers CD44, CD73, CD90, and CD105 (Figure **S1**)  Supplementary Material 1
Genes (7): COL1A1 COL3A1 ELN KDR PECAM1 TFRC VWF

Column: 12951_2023_2202_MOESM1_ESM.docx-1-Gene
Caption: standard culture condition, and expressed the surface markers CD44, CD73, CD90, and CD105 (Figure **S1**)  Supplementary Material 1
Genes (7): CCL2 COL1A1 COL3A1 GAPDH IL10 MMP2 MMP9
